Paper: PMC12276441
Gene lists read by software from the paper's tables and supplementary files (Rummagene). Names were converted to human gene symbols, whatever the organism studied; row order is not kept.

Column: mmc1.docx-0-Antibody
Genes (15): CCR6, CD28, CD4, CD44, CD69, CD8A, CRTAM, CXCR3, IL7R, ITGA2, ITGAE, ITGAX, PTPRC, SDC1, SELL
